Paper: PMC5379515 (part 2 of 2)
Gene lists read by software from the paper's tables and supplementary files (Rummagene). Names were converted to human gene symbols, whatever the organism studied; row order is not kept.

Column: 13229_2017_133_MOESM2_ESM.xlsx-Table_S4-Unnamed_11
Genes (1040): A2M, AAMP, ABCA12, ABCA13, ABCA3, ABCA4, ABCB11, ABCC11, ABCG4, ABHD5, ABL1, ABTB2, ACOX3, ACSL3, ACSM6, ACTB, ACTL7A, ACTL7B, ACTN1, ADAD2, ADAM10, ADAM18, ADAM23, ADARB1, ADCY2, ADCY8, ADD3, ADGRB3, ADGRE1, ADGRG4, ADGRL4, ADH6, ADPGK, ADRA2C, ADRM1, ADSL, AFDN, AFF4, AGBL5, AGPAT4, AGTPBP1, AHCYL2, AHNAK2, AIFM1, AK1, AKAP13, ALG6, ALK, ALKBH3, ALOX12, ALPK1, AMIGO2, ANKFY1, ANKRD34B, ANKRD44, ANKRD55, ANO10, ANPEP, APEX2, APOA2, APOL4, ARFGAP1, ARFGEF3, ARHGAP12, ARHGAP21, ARHGAP26, ARHGAP4, ARHGEF10L, ARHGEF11, ARL6IP4, ARMC1, ARMH3, ARPC1B, ARPP21, ASAP3, ASCC3, ASNSD1, ASXL1, ATF4, ATG14, ATP13A1, ATP13A5, ATP5F1B, ATP6V1D, ATRX, ATXN2, BAMBI, BAZ2B, BCAR3, BCL2L11, BCLAF3, BECN1, BICRA, BIN3, BIRC6, BRD2, BRD8, BSN, BTNL8, BTNL9, BYSL, C11orf42, C11orf87, C14orf93, C16orf82, C1R, C3orf52, C5, CA7, CABP5, CACNA1D, CACNA1E, CACNA1H, CADPS, CAMK2B, CAMK4, CANT1, CAPN1, CAPRIN2, CASZ1, CAVIN2, CBFA2T2, CBLN3, CBX5, CCDC112, CCDC15, CCDC191, CCDC8, CCNT2, CCR9, CCT6A, CD177, CD19, CD200R1, CD248, CD72, CDC123, CDC42BPA, CDC7, CDCA7L, CDH16, CDH3, CDK14, CELSR1, CENPN, CEP290, CEP83, CFAP44, CFAP52, CFAP57, CFTR, CHD3, CHD6, CHI3L1, CHL1, CHMP4A, CHN2, CHRM4, CHST2, CILK1, CIT, CLASRP, CLDND1, CLPX, CNNM2, CNOT3, CNOT4, CNTN1, CNTN5, CNTN6, COBLL1, COL11A1, COL12A1, COL14A1, COL4A6, COL6A3, COQ8B, CORO2A, CPA4, CPEB2, CPLANE1, CPM, CPO, CRIM1, CRIP3, CRKL, CRTC1, CSDE1, CSF2RB, CSNK1D, CSNK1G3, CSRNP2, CST11, CTNND2, CTSB, CUBN, CWF19L2, CX3CR1, CXADR, CYLD, CYP27C1, CYP4A22, CYP4F12, CYRIA, CYTH4, DAB1, DCAF12L1, DCHS2, DCLRE1B, DCLRE1C, DCST2, DCX, DDB1, DDC, DDX1, DDX25, DDX50, DGAT2L6, DGKD, DGKG, DGKH, DHCR7, DHPS, DHX15, DHX30, DHX37, DHX57, DIP2C, DNAH12, DNAH2, DNAH5, DNAH7, DNASE1, DNMBP, DNMT1, DOCK1, DOCK10, DOCK2, DOCK4, DOCK9, DOP1B, DPEP2, DPF3, DPP4, DRC5, DRC7, DRD1, DSCAM, DYNC2I1, EBF2, EBI3, ECM1, EDC3, EDEM2, EDNRB, EEF2, EIF3G, EIF3H, EIF4G1, ELOVL3, ENAM, ENOX2, ENPP5, ENTREP1, EP300, EPB41L3, EPHA7, EPHB1, EPM2AIP1, EPN2, ERGIC3, ESF1, ESPNL, ESRP2, ESYT2, EVL, EXOC2, FAH, FAM133B, FANCA, FAT4, FBN1, FBXL12, FCGBP, FCN2, FCRL3, FGD5, FGFR3, FGL1, FGR, FKBP6, FLII, FLNB, FOXS1, FPR3, FRYL, FSAF1, G3BP1, GALNT17, GAPVD1, GARIN6, GART, GASK1B, GATAD2A, GBA2, GCNT2, GDF9, GFPT2, GGA3, GGN, GGT7, GH2, GIMAP8, GK5, GLCCI1, GLI2, GLIS1, GLP1R, GLRX3, GLYAT, GMPR2, GNA14, GNL2, GNL3, GNPAT, GOLGB1, GPAT2, GPATCH8, GPBP1, GPHA2, GPR119, GPR171, GPR82, GPRC6A, GRAMD1C, GRAMD4, GRIK1, GRIN1, GRK6, GRM4, GRM8, GTF3C3, GZMA, H1-8, H3C8, H4C8, HABP2, HAPSTR1, HDAC7, HDC, HDGFL2, HEG1, HEMGN, HHIPL2, HIP1R, HIPK1, HIVEP1, HIVEP2, HK2, HMGB4, HMGCR, HMGCS2, HNRNPAB, HNRNPK, HPS6, HPSE, HTT, HYCC1, IARS1, ICAM2, IFNA4, IFT172, IGF2R, IGFN1, IGSF1, IGSF9B, IL16, IL6R, INPP5K, INSRR, IPMK, IPO4, IQGAP2, IRAK2, ITGB1, ITGB3, ITIH1, ITM2C, ITPRID1, ITPRIPL1, ITSN2, IZUMO1, JAKMIP1, KANK1, KANK2, KCNH1, KCNT2, KCTD14, KDM4A, KDM5B, KDM5C, KIAA0319L, KIAA0753, KIF14, KIF1A, KIF21A, KIF21B, KIF6, KLC2, KLF15, KLHL21, KLHL36, KLK9, KRABD2, KRT38, KRT82, KRT85, LAMA1, LAMA2, LAMA4, LAMC2, LARGE2, LARP4B, LATS1, LBP, LCOR, LDB3, LDLR, LGR5, LIG3, LILRA1, LMBRD1, LMOD1, LMTK2, LMX1A, LNX2, LONP1, LPA, LPCAT3, LPP, LRP1, LRP2, LRP5, LRP6, LRRC10, LRRC31, LRRTM3, LRTOMT, LSS, LTBP3, LTF, LUC7L, LUZP4, LZTR1, MACC1, MADCAM1, MADD, MAGEC1, MAGI1, MAML3, MAN2A1, MAP1B, MAP2, MAP2K3, MAP6D1, MAPK8, MAPK8IP1, MAPK9, MBD3, MBD5, MBNL1, MBTD1, MCEMP1, MCPH1, MED12L, MED13L, MEF2D, MEPCE, MIB2, MICAL2, MITF, MKNK2, MLF2, MMP15, MOV10, MOV10L1, MPHOSPH9, MRPL48, MRPL54, MRPS27, MRS2, MRTFB, MTFR1, MTNR1B, MUC4, MUSK, MX2, MYBL2, MYCBP2, MYCBPAP, MYD88, MYH10, MYH6, MYH7B, MYH9, MYO18A, MYO1A, MYO1B, MYO1C, MYO1H, MYO7B, MYOM2, MYPN, N4BP1, NAA20, NAA38, NAA40, NAALAD2, NAP1L4, NAT1, NAV3, NBEA, NCAM1, NCAPD3, NCAPH, NCKAP1L, NCOA4, NCOR2, NDC80, NDUFA8, NDUFV3, NECAB3, NEFH, NEK6, NELL1, NF1, NFIC, NLGN3, NLN, NLRP2, NLRP7, NMBR, NME6, NOP2, NOS1, NPHP4, NPNT, NR1I2, NRIP1, NRK, NSD1, NSL1, NSUN6, NT5E, NTRK2, NUDT16L1, NUP155, NUP210, NUP93, ODAD1, OGN, OGT, OLFM3, OPLAH, OR10Q1, OR13F1, OR1A2, OR1F1, OR1J2, OR2B11, OR2B6, OR2F2, OR2M2, OR4C11, OR4D9, OR5D13, OR6C2, OR6M1, OR6V1, OR8S1, OSBPL3, OTOP1, OTUD4, P2RX2, P2RX7, PAFAH2, PAPOLA, PAQR3, PARP12, PASK, PBRM1, PBX2, PBXIP1, PCCB, PCDH20, PCDH7, PCM1, PCOLCE2, PCSK4, PCSK6, PCSK7, PCYOX1, PDCD11, PDCD4, PDE4DIP, PDS5A, PDZD2, PENK, PEX1, PFKFB1, PFKM, PGAM5, PGC, PGM3, PHC3, PHF10, PHF8, PHKA2, PHOX2B, PI4K2A, PIAS4, PIK3C2A, PIK3CG, PIK3R4, PIPOX, PITRM1, PKD1L2, PKP4, PLA2G12B, PLEKHA7, PLEKHG4B, PLOD1, PLXNA3, PLXNA4, PLXNB1, PLXND1, PNKP, PNPLA6, PNPLA8, POC5, POGK, POGZ, POLI, POLR2A, POLR2B, POP5, PORCN, PPARD, PPFIA1, PPP1R3C, PPP2R1B, PPP2R5A, PPP4R4, PPRC1, PRC1, PRCP, PRELP, PREX2, PRICKLE3, PRKCB, PRKX, PROKR2, PRORP, PRPF8, PRPS2, PRR16, PRR27, PRSS23, PRSS3, PRSS38, PRSS41, PSEN2, PSME3IP1, PTCD3, PTGER3, PTGES2, PTOV1, PTPN12, PTPN3, PTPRF, PTPRJ, PTPRN2, PTPRU, PUSL1, QTRT1, R3HDM1, RAB30, RAB3GAP2, RABEP1, RABGEF1, RAD52, RAI1, RALGAPA1, RALGAPA2, RALGAPB, RAMP3, RANBP9, RAPGEF2, RAPGEF4, RAPGEF6, RAPSN, RARA, RASA2, RB1CC1, RBM26, RECQL5, REEP2, RELN, RERE, RETREG3, RFX3, RFX4, RGS5, RGS7, RHBDF2, RHBDL2, RHEBL1, RHOBTB2, RIC1, RIC8A, RIMBP2, RINL, RIPOR1, RIPOR2, RIT2, RLN2, RMND1, RNF123, RNF141, RNF20, RNF31, RNH1, ROBO3, ROBO4, RPE65, RPS6KL1, RRAGB, RSRC1, RSU1, RTN4RL1, RYR3, S100G, SAMM50, SART3, SASH1, SBSN, SCAPER, SCCPDH, SCMH1, SCN1A, SCN3A, SCN5A, SCNN1D, SCNN1G, SCOC, SCP2, SCRIB, SCYL1, SDHA, SDK1, SEC24A, SELENBP1, SELENON, SELP, SEMA3E, SEMA3F, SEMA5B, SENP6, SERAC1, SERBP1, SERPINB4, SERPINC1, SESN3, SET, SETD5, SETD7, SF3B1, SF3B3, SGTB, SH3GL1, SHANK2, SHCBP1, SHMT2, SHPRH, SIGLEC9, SIK1, SIN3A, SKA2, SKOR1, SLAMF6, SLC12A4, SLC13A2, SLC16A13, SLC17A6, SLC17A9, SLC23A3, SLC24A1, SLC24A3, SLC25A26, SLC26A7, SLC27A5, SLC2A1, SLC30A6, SLC37A2, SLC38A7, SLC39A5, SLC43A1, SLC45A2, SLC4A10, SLC4A8, SLC5A3, SLC6A3, SLC7A2, SLC7A7, SLC8A1, SLC9A1, SLC9A3, SLC9A5, SLFN11, SLFN12, SLITRK2, SMAD5, SMC4, SMC5, SMCR8, SMG5, SMG7, SNAP91, SNED1, SNRNP200, SNX25, SOAT1, SORL1, SP140, SPAG5, SPAG9, SPAST, SPATA20, SPICE1, SPINDOC, SPOCK3, SPRED1, SPRR3, SPTA1, SPTBN2, SPTBN5, SPTLC2, SPTY2D1, SRCAP, SREBF2, SRM, SRPX, SRRM1, SRRM2, SSX5, ST13, STAG3, STAM, STAMBP, STEAP3, STK10, STK24, STRN, STX3, SUDS3, SUGP1, SUPT16H, SYNE1, SYNE2, SYNGR1, SYNM, SYNPO, SYNPR, SYT16, SYT4, TAAR8, TACC2, TAF2, TBC1D1, TBCK, TBL3, TBX21, TCERG1, TCF12, TDRD5, TELO2, TENT5C, TEX2, TGM3, TGM7, THAP9, THBS4, TLE3, TLL1, TM9SF4, TMC1, TMC4, TMC5, TMEM11, TMEM126B, TMEM174, TMEM39A, TMEM39B, TMEM87A, TMEM87B, TMPRSS15, TMTC2, TMX1, TNFRSF19, TNNC1, TNPO3, TOGARAM2, TOMM70, TOP6BL, TPCN1, TPH1, TPRA1, TPRKB, TPTE, TRABD, TRAM1L1, TRIM17, TRIM37, TRIM5, TRIM72, TRIM9, TRIP4, TRO, TRPS1, TSC2, TSEN34, TSPOAP1, TSSC4, TTC12, TTC27, TTLL1, TTLL5, TTN, TUBGCP5, TXLNG, TXNL1, TYRP1, U2AF1, UBA6, UBAC1, UBE4A, UBE4B, UBR2, UBR4, UBTD2, UGP2, UGT2A3, UGT2B10, UGT2B4, UHRF1, ULBP1, UNC5B, UPP2, USE1, USH1C, USP28, USP34, USP47, USP49, USP54, USP7, USP8, UTP20, VAC14, VAV2, VCL, VCP, VPS11, VPS13A, VPS13B, VPS18, VPS35L, VSX2, VWF, WASF1, WASF3, WDR19, WDR25, WDR62, WDR87, WFIKKN2, WSB1, WSCD1, WWC2, WWP1, WWP2, XIRP2, XPO1, XPO6, XRN1, YIF1A, ZBBX, ZBTB34, ZBTB39, ZBTB40, ZCCHC24, ZDHHC11, ZDHHC16, ZFYVE26, ZHX2, ZMYM6, ZMYND10, ZNF133, ZNF138, ZNF155, ZNF185, ZNF2, ZNF20, ZNF230, ZNF235, ZNF286A, ZNF345, ZNF354A, ZNF407, ZNF423, ZNF44, ZNF442, ZNF461, ZNF468, ZNF492, ZNF526, ZNF560, ZNF600, ZNF623, ZNF627, ZNF644, ZNF692, ZNF750, ZNF77, ZNF774, ZNF786, ZNF830, ZP1, ZW10, ZYG11A

Column: 13229_2017_133_MOESM2_ESM.xlsx-Table_S4-Unnamed_12
Genes (386): ABCC4, ABHD18, ABTB2, ACADVL, ACCS, ACSF2, ACSF3, ADAMTS14, ADAMTS2, ADGRB2, ADGRD1, AGAP3, AGBL5, AHNAK, AHNAK2, AKR7A2, ALCAM, ALDH18A1, ALDH1B1, ALDH3B2, AMMECR1, ANKFY1, ANKMY1, ANKRD26, AOPEP, APOB, APOBEC3F, APOL6, AR, ARHGAP11A, ARHGEF10L, ARHGEF19, ARHGEF3, ARID3B, ARRB1, ASXL2, ATP10B, ATP13A3, ATP1A3, ATP1B4, ATP8B1, ATP9B, B3GNT2, B4GALNT4, BAG3, BAP1, BAZ1A, BAZ2B, BCAM, BCAR1, BIRC2, BOC, BRCA1, C10orf53, C11orf16, C19orf47, C1QC, CACNA1E, CACNA1G, CAD, CALHM5, CASR, CBFA2T3, CCDC27, CCNG1, CD44, CDC42BPG, CDH23, CEACAM7, CELF2, CFI, CGN, CHAT, CHRNA9, CLDN12, CLEC3A, COL27A1, COL4A4, COQ8A, CPLANE1, CPNE7, CPO, CREBBP, CRTC1, CSTF2, CTAGE1, CYP7A1, DBF4, DBNL, DCAF4, DCANP1, DCLRE1C, DDR1, DENND4C, DGKH, DIAPH3, DPP9, DRD1, DSCAML1, DSPP, ECT2, EHD1, EIF2AK4, EIF3A, EIF4G1, ELL3, EML2, ENPP6, ESYT1, EXOC3L2, FAM114A2, FAM149B1, FAM184A, FAM20B, FANCG, FARSA, FAT1, FBLN2, FBXW10, FCGBP, FCN2, FERRY3, FLNA, FOXD1, FOXJ2, FREM2, FRMD7, FTO, FUCA1, GBP1, GBP7, GCNT2, GEMIN4, GET4, GH2, GLIS1, GPC1, GPN3, GPR148, GPR156, GPR179, GPR35, GRIA1, GRK2, GRK4, GSPT1, GTF3C1, GTF3C5, GUSB, HAS2, HERC2, HHIPL1, HMGCLL1, HNRNPD, HROB, IBTK, IFI44L, IFT57, IGHMBP2, IL20RB, IL22RA1, IL7, INPP4A, INTS15, IREB2, IRF2, ITGAL, ITGAM, ITGAV, ITPR1, KANK1, KCNH6, KCNJ6, KCP, KIAA0232, KIF14, KIF16B, KIF4A, KIFC2, KIR3DL1, KIRREL1, KL, KLHL11, KLHL12, KRT12, KRT26, KRT39, KRT75, KRT83, LAMA4, LAMA5, LCT, LCTL, LGALS13, LILRA1, LILRB2, LIPC, LIPE, LRBA, LRCH3, LRRC25, LRRC56, LRRC61, LRTOMT, LYRM4, MAGEL2, MAP4, MAP9, MC5R, MCC, MCF2L, MCM2, MCM3AP, MDN1, MED16, MEF2D, MMP25, MMP8, MOGAT3, MPG, MS4A15, MSLN, MTERF1, MUC17, MUC20, MYH6, MYH8, MYO6, NAPRT, NDUFC2, NEB, NEK4, NFE2L1, NLGN4X, NLRC4, NNMT, NOB1, NOG, NOX3, NRF1, ODF2L, OLFML2A, OR10K2, OR4C15, OR5P3, OR9A2, OTOF, P2RX1, PABPC3, PBX4, PCDHB13, PGAM5, PHC2, PHF14, PHKA2, PITPNB, PITPNM1, PJA2, PLEKHA4, PLEKHG2, PLXNA1, PLXNA4, POLR1C, PPP1R12B, PPP1R7, PRDX1, PRKCG, PRPF40B, PSME4, PTH1R, PTPN13, PTPN14, PTPRM, PTRH2, QKI, RAB3GAP2, RAB40A, RABGAP1, RAD17, RALGPS2, RAPGEF4, RAPGEF6, RBM15, RECQL4, REDIC1, RGS7, RHBDF1, RNF216, RPH3AL, RRBP1, SACS, SALL4, SAMD9L, SBNO1, SBNO2, SCN1A, SCN9A, SENP7, SERPINA5, SESN2, SETDB1, SF3B4, SFN, SHANK2, SIX2, SLC15A4, SLC16A3, SLC23A1, SLC24A1, SLC39A12, SLC3A2, SLC43A2, SLC4A3, SLC4A4, SLC6A6, SLC7A4, SMOX, SMPDL3B, SNRNP200, SNX20, SNX33, SON, SPEG, SPTBN4, STARD3, STARD8, STAT2, STIMATE, STIP1, SYNGAP1, SYNJ2, TACSTD2, TBC1D14, TCP11, TDRD5, TEX2, TFR2, THOC2, THUMPD3, TIMELESS, TLR9, TMCC2, TMCO4, TMEM214, TMEM79, TMEM94, TNRC6A, TNS1, TPTE, TRAPPC10, TRIM68, TRPC7, TRRAP, TSC22D3, TTC21B, TUB, TUBB6, TUBGCP2, TYW1, UBB, UBR4, UHRF1, USP15, VPS36, VPS4B, WDR20, WDR26, WDR6, WDR75, XIRP1, XPNPEP2, XRCC5, ZBED5, ZBTB11, ZBTB45, ZBTB49, ZC3H7B, ZDHHC14, ZFYVE26, ZMAT4, ZMIZ1, ZNF385D, ZNF548, ZNF554, ZNF649, ZNF672

Column: 13229_2017_133_MOESM2_ESM.xlsx-Table_S4-Unnamed_13
Genes (296): ABTB1, ACACB, ACOX2, ADAM33, ADAMTS10, ADAMTS9, ADCY9, ADGRB1, ADNP, AFM, AHDC1, AKAP9, AMBP, AMOTL1, ANK2, ANKFN1, ANKRD11, ANO5, APBB1, ARHGAP30, ARHGAP5, ARID1B, ARVCF, ASAH2, ASH1L, ATP10D, ATP1A1, ATP1B1, B4GALNT1, BAZ2B, BCL11A, BLTP2, BNIP1, BRCA1, BRF2, BRWD1, BST2, BTAF1, BTBD9, BTN1A1, C10orf90, C11orf24, CACNA2D3, CASP8AP2, CBX4, CC2D1A, CCDC87, CCPG1, CDAN1, CDC23, CDC42BPB, CFAP410, CHD1, CHD2, CIC, CMPK2, CNOT3, COL25A1, COL5A3, CPD, CSDE1, CSMD2, CSTF2T, CTCF, CTNNA3, CTNNB1, CTTNBP2, CUBN, CUL3, CYP27C1, DCUN1D3, DDX3X, DDX60, DHX29, DIP2A, DIP2C, DLL1, DNAH5, DNMT3A, DOCK5, DOT1L, DSCAM, DSCAML1, DSG3, DST, DVL3, DYRK1A, ECE1, ECM2, EFCAB5, ELAVL2, ENTR1, EPHB2, ETFB, FAM168B, FAM8A1, FARP1, FBH1, FBXO11, FBXW11, FCRL6, FOXP1, GIGYF1, GIGYF2, GIMAP8, GOLGA5, GOPC, GPRIN1, GRIN2B, HECTD1, HIVEP3, HOXD1, ICE2, IFI30, IFI44L, IFNA10, IFT88, IGSF3, IL17RA, IL3, ILF2, INTS6, IQGAP2, JAKMIP1, KAT2B, KATNAL2, KDM5B, KDM6B, KIAA0232, KIF21A, KIR2DL2, KLB, KMT5B, L1CAM, LARP4B, LIG3, LRP2, LRP6, LTN1, MAP3K14, MBD5, MDN1, MED13, MED13L, MEMO1, METTL26, MLANA, MORC3, MOV10, MPHOSPH8, MSL2, MTHFS, MTUS1, MUC21, MYH10, MYH2, MYO1E, NACC1, NAPRT, NAXD, NBEA, NCKAP1, NDST4, NEDD9, NF1, NFE2L3, NFIA, NFIB, NFKBIL1, NIN, NINL, NMT1, NOP53, NOTCH1, NR3C2, NRXN1, NUAK1, OLFM3, OR10Z1, OR4C11, OR52M1, OSBPL8, P2RX5, PAFAH1B2, PARD3B, PAX5, PCOLCE, PCSK2, PER2, PFKFB2, PFKL, PHF2, PHF21A, PHF3, PHF7, PLCD4, PLEKHO1, PNPLA7, POGZ, POLRMT, POM121, PPM1D, PPP2R5D, PRSS38, PSMD12, PTK7, PTPN13, RAB2A, RAD21L1, RAI1, RANBP2, RCBTB1, REXO1, RIMS1, RNF146, RNF38, RO60, RP1L1, RPAP1, RPS6KA3, RUNDC1, RUNDC3B, S100G, SCAMP2, SCN2A, SCNN1D, SCP2, SCUBE2, SETBP1, SETD2, SH2B1, SHANK2, SIK3, SLC25A39, SLC33A2, SLC38A3, SLC6A8, SLC7A7, SMAP2, SORBS1, SPAG9, SPAST, SPATA13, SPEN, SPINK5, SPTBN1, SRCAP, STAM, STARD10, SUCLG2, SUFU, SYNGAP1, TBC1D23, TBL1XR1, TBR1, TCF7L2, TECTA, TERF2, THAP5, TLK2, TMEM39B, TNFRSF8, TNRC6B, TPTE, TRIM17, TRIP12, TRPM3, TRPM5, TSPAN17, TSPAN4, TUSC1, UBAP2L, UBR3, UBR5, UNC80, UPF3B, USP15, USP29, USP45, VAV3, VCP, VSIG4, WAC, WDFY3, WDR33, WNT7B, WNT9A, YTHDC1, ZFHX3, ZFP2, ZFYVE26, ZMYND11, ZNF490, ZNF598, ZNF614, ZWILCH

Column: 13229_2017_133_MOESM2_ESM.xlsx-Table_S4-Unnamed_14
Genes (156): ACTL7A, ACTL7B, ADAM18, ADARB1, ADRM1, AK1, ANKFY1, ANKRD55, ARHGAP21, ASCC3, ATP6V1D, ATRX, BCAR3, BCL2L11, C5, CACNA1H, CAVIN2, CDK14, CENPN, CEP290, CEP83, CHN2, CILK1, CIT, CPEB2, CSNK1D, CSNK1G3, CSRNP2, CYRIA, DDX50, DHX15, DHX37, DHX57, DOCK1, DOCK10, DOCK2, DOCK4, DPP4, DRC5, DYNC2I1, EBI3, EIF3G, ELOVL3, EPB41L3, EPM2AIP1, ESRP2, FCRL3, FRYL, GARIN6, GBA2, GLI2, H1-8, HNRNPAB, IARS1, INSRR, IQGAP2, ITM2C, IZUMO1, JAKMIP1, KANK1, KDM5B, KLHL21, KRT85, LARGE2, LMX1A, LRRC31, LRTOMT, LSS, LZTR1, MAPK8IP1, MICAL2, MRPL48, MUC4, MX2, MYH10, MYO18A, MYO7B, NAA20, NAT1, NAV3, NCKAP1L, NCOA4, NFIC, NLRP7, NSL1, ODAD1, OGN, OR4C11, OTUD4, PCOLCE2, PCSK6, PDS5A, PHF10, PHOX2B, PIK3CG, PIPOX, PLOD1, POLR2B, POP5, PPP1R3C, PRSS3, PTPN3, RABGEF1, RAD52, RAPGEF2, RB1CC1, REEP2, RHBDL2, RNF20, RSRC1, S100G, SAMM50, SART3, SCOC, SCYL1, SDHA, SELP, SERBP1, SH3GL1, SKA2, SLC39A5, SLFN11, SMAD5, SMC5, SNAP91, SPRED1, STAG3, STAMBP, TCF12, TELO2, TENT5C, TEX2, TMC1, TMEM126B, TMTC2, TOMM70, TOP6BL, TPRA1, TPTE, TTLL5, TTN, TYRP1, USH1C, USP28, VPS13A, WDR62, WWC2, YIF1A, ZDHHC11, ZNF230, ZNF354A, ZNF407, ZNF468, ZNF750, ZNF774, ZP1

Column: 13229_2017_133_MOESM2_ESM.xlsx-Table_S4-Unnamed_15
Genes (67): ACHE, ADNP, AKAP9, ANK2, ANKRD11, APH1A, ARID1B, ASH1L, BCL11A, CACNA2D3, CAPN12, CHD2, CTTNBP2, CUL3, DIP2A, DNMT3A, DSCAM, DYRK1A, ERBIN, ETFB, FOXP1, GABRB3, GIGYF1, GRIN2B, ILF2, INTS6, KAT2B, KATNAL2, KDM5B, KDM6B, KMT2C, KMT5B, MBD5, MED13L, MIB1, MYO9B, MYT1L, NAA15, NCKAP1, NINL, NLGN3, NR3C2, NRXN1, OR52M1, P2RX5, PHF2, POGZ, PTEN, PTK7, RANBP17, RELN, RIMS1, SCN2A, SETD5, SHANK2, SLC6A1, SPAST, SYNGAP1, TBR1, TCF7L2, TNRC6B, TRIO, TRIP12, USP45, VIL1, WAC, WDFY3

Column: 13229_2017_133_MOESM2_ESM.xlsx-Table_S7-Table_S7_Pearson_correlation_coefficients_for_all_pairwise_combinations_of_CDD_candidate_genes
Genes (38): ADAMTS18, ALAS2, ARSF, BBS5, BBS9, BCOR, BEX2, BRIP1, CLUL1, CNGA2, DCX, DNMT3B, DYNLT2B, ENOX2, FAM50A, GATA1, MTMR8, NAV2, NKRF, NOP9, NRK, NSD1, PDK3, PRKCSH, RAD51C, RADX, SAGE1, SRPK3, STARD8, TBC1D8B, TRRAP, TUBGCP5, USP26, USP9X, USP9Y, VSIG1, ZNF236, ZXDA

Column: 13229_2017_133_MOESM2_ESM.xlsx-Table_S7-Unnamed_1
Genes (38): ADAMTS18, ALAS2, ARSF, BBS5, BBS9, BCOR, BEX2, BRIP1, CLUL1, CNGA2, DCX, DNMT3B, DYNLT2B, ENOX2, FAM50A, GATA1, MTMR8, NAV2, NKRF, NOP9, NRK, NSD1, OGDHL, PDK3, PRKCSH, RAD51C, RADX, SRPK3, STARD8, TBC1D8B, TRRAP, TUBGCP5, USP26, USP9X, USP9Y, VSIG1, ZNF236, ZXDA
